Source: Rummagene, which extracts columns of genes from supplementary tables. Genes are given as human symbols even where the study used another organism, and not in the table's order.

Genes (356): ACTR2 ADA ADAM10 ADAM12 ADAM15 ADAM17 ADAM28 ADAM9 ADM AFDN AGRN AMH ANGPT1 ANOS1 ANXA1 APOA1 APOC2 APOE APP ARF1 ARPC5 ASIP B2M BDNF BGN BMP2 BMP7 BMP8B BST1 BTLA C1QA C3 C4B CALCB CALM1 CALM2 CALM3 CALR CAMP CCL1 CCL11 CCL13 CCL14 CCL17 CCL18 CCL19 CCL2 CCL20 CCL23 CCL24 CCL26 CCL3 CCL4 CCL5 CCL7 CCL8 CCN1 CCN2 CD14 CD200 CD22 CD274 CD34 CD36 CD40LG CD47 CD48 CD55 CD58 CD59 CD5L CD6 CD70 CD80 CD86 CDH1 CFH CGN CHAD CKLF CLCF1 CNTF COL14A1 COL16A1 COL18A1 COL1A1 COL1A2 COL3A1 COL4A1 COL4A2 COL4A4 COL4A5 COL4A6 COL5A1 COL5A2 COL6A1 COL6A2 COL6A3 COL7A1 COL8A1 COL9A2 COL9A3 CORT CP CSF1 CSF2 CTF1 CTHRC1 CXCL10 CXCL11 CXCL12 CXCL13 CXCL16 CXCL9 DEFB1 DKK1 DLK2 DLL1 DUSP18 EBI3 EDIL3 EFEMP2 EFNA1 EFNA3 EFNA4 EFNA5 EFNB1 EFNB2 EGFL8 F12 F13A1 F8 FABP5 FADD FARP2 FASLG FBLN1 FBN1 FGF1 FGF11 FGF13 FGF18 FGF2 FGF5 FGF7 FN1 FST FYN GAS6 GDF11 GDF5 GDF7 GDF9 GIP GNAI2 GNAS GPC3 GPI GSTP1 GZMB HAS2 HBEGF HGF HLA-A HLA-B HLA-C HLA-E HLA-G HMGB1 HP HRAS HSP90B1 HSPA1A HSPA8 HSPG2 ICAM1 ICAM2 ICAM3 ICAM4 ICAM5 ICOSLG IFNB1 IFNG IFNL1 IGF1 IGF2 IGFL2 IGFL3 IL10 IL11 IL12A IL13 IL15 IL16 IL18 IL1A IL1B IL1RN IL2 IL23A IL24 IL27 IL33 IL34 IL6 IL7 INHBA INHBB INSL3 IRAK4 JAG1 JAG2 JAM3 KITLG KLRB1 L1CAM LAMA1 LAMA2 LAMA3 LAMA4 LAMA5 LAMB1 LAMB2 LAMB3 LAMC1 LGALS1 LGALS3BP LGALS8 LGALS9 LIF LILRB4 LIN7C LPL LRP1B LRPAP1 LTA LTB LTF LUM LY6G5C LYZ MADCAM1 MATN1 MDK MELTF MFAP2 MFAP5 MFGE8 MFNG MMP12 MMP7 MMP9 MRC1 MTMR4 NCAM1 NGF NID1 NPNT NUCB2 OMG OSM PAPLN PDCD1LG2 PDGFB PECAM1 PF4 PGF PI3 PKM PLAT PLAU PLTP PNOC PODXL PODXL2 POMC PRND PROS1 PRSS23 PSEN1 PTDSS1 PTGS2 PTHLH PTN PVR QRFP RARRES2 RGMA RGMB RIMS2 RNASE2 RPS27A RSPO3 RTN4 S100A8 S100A9 SELPLG SEMA3A SEMA3B SEMA3C SEMA3E SEMA3G SEMA4A SEMA4B SEMA4C SEMA4D SEMA7A SERPINE1 SERPING1 SFTPD SLPI SPON2 SPP1 SPTAN1 SYK TCN2 TFPI TGFB1 TGFB2 TGFB3 TGM2 TGS1 THBS1 TIMP1 TIMP2 TIMP3 TNC TNF TNFSF10 TNFSF12 TNFSF13 TNFSF13B TNFSF14 TNFSF15 TNFSF18 TNFSF4 TNFSF8 TNFSF9 TPH1 TSLP TYROBP UBA52 UBB UBC UCN UCN2 VCAM1 VCAN VEGFA VEGFB VEGFC VIM VTN VWF WNT5A ZG16B
Column: Table_2.XLSX-Myeloid-Treg-Unnamed_18
Caption: full ranking lists of TNBC analysis using LR hunting and SingleCellSignalR were listed in **Supplementary Tables 2**  Click here for additional data file

Genes (226): ABCA1 ACKR3 ACVR1 ACVR2A ADAM17 ADCY7 ADGRE2 ADGRE5 ADRB2 ALCAM AMFR APLP2 ASGR1 ATP1A3 ATRN AXL BEX3 BMPR2 C3AR1 CANX CATSPER1 CAV1 CCR1 CCR2 CCR4 CCR5 CCR6 CCR7 CCR8 CCRL2 CD151 CD2 CD200R1 CD226 CD247 CD27 CD28 CD38 CD3D CD3G CD4 CD40 CD44 CD46 CD47 CD48 CD5 CD53 CD63 CD69 CD72 CD74 CD79A CD80 CD81 CD82 CD9 CD93 CD96 CLEC2D CNR1 CRHR1 CSF1R CSF2RB CTLA4 CXCR3 CXCR4 CXCR6 DCBLD2 DPP4 EFNA3 ENG EPHA4 EPHB1 EPHB6 EPOR ERAP1 ERG28 EZR F11R F2R FAS FCGR2A FGFR1 FPR1 FZD3 GJB2 GPR84 HAVCR2 HFE HLA-F HMMR HTR2B ICOS IFITM1 IFNAR1 IFNAR2 IFNGR1 IFNGR2 IGF2R IGFLR1 IL10RA IL10RB IL12RB1 IL12RB2 IL15RA IL18BP IL18R1 IL18RAP IL1R1 IL1R2 IL1RAP IL23R IL27RA IL2RA IL2RB IL2RG IL33R IL4R IL6R IL6ST IL7R ITGA2 ITGA3 ITGA4 ITGA5 ITGA6 ITGAE ITGAL ITGAM ITGAV ITGAX ITGB1 ITGB2 ITGB4 ITGB7 ITGB8 JMJD6 KCNA3 KCNN4 KCNQ1 KIR2DL4 KLRG1 LAIR1 LDLR LRP5 LRP8 LY96 LYVE1 MAGED1 MCAM MGRN1 MSN NCR3 NCSTN NGFR NOTCH1 NOTCH2 NRP1 NRP2 NT5E NTRK1 OPRL1 ORAI2 P2RX7 P2RY14 PDCD1 PDCD2 PDE1B PGAP6 PGRMC1 PLAUR PLD2 PLPP6 PLXNA1 PLXNA3 PLXNB2 PLXNC1 PTGIR PTPRA PTPRC RIPK1 RPSA RTN4R RXRA S1PR4 SCN8A SDC4 SELL SELP SIRPA SIRPG SLC16A4 SLC40A1 SMAD3 SORL1 SPN SSTR3 TFRC TGFBR1 TGFBR2 TGFBR3 THBD TIGIT TLR2 TLR4 TMEM222 TNFRSF10A TNFRSF10B TNFRSF12A TNFRSF13B TNFRSF13C TNFRSF14 TNFRSF18 TNFRSF1A TNFRSF1B TNFRSF25 TNFRSF4 TNFRSF8 TNFRSF9 TRADD TRAF2 TRAF3 TREM1 TSHR VANGL1
Column: Table_2.XLSX-Myeloid-Treg-Unnamed_19
Caption: full ranking lists of TNBC analysis using LR hunting and SingleCellSignalR were listed in **Supplementary Tables 2**  Click here for additional data file

Genes (212): ACTR2 ADAM10 ADAM12 ADAM15 ADAM17 ADAM28 ADAM9 AGRN ANOS1 APOA1 APOC2 APOE APP ARPC5 AZGP1 B2M BMP2 BMP4 BST1 BTLA C3 CALM1 CALM2 CALM3 CALR CCL13 CCL17 CCL18 CCL19 CCL2 CCL20 CCL21 CCL26 CCL3 CCL4 CCL5 CCL7 CCL8 CCN1 CCN2 CD14 CD22 CD274 CD47 CD48 CD55 CD58 CD59 CD6 CD70 CD80 CD86 CDH1 CFH COL16A1 COL18A1 COL1A1 COL1A2 COL3A1 COL4A1 COL4A4 COL4A6 COL5A1 COL5A2 COL6A1 COL6A2 COL7A1 COL9A2 COL9A3 CTHRC1 CXCL10 CXCL11 CXCL12 CXCL13 CXCL16 CXCL9 DEFB1 DLL1 DUSP18 EBI3 ECM1 EFNA1 EFNA3 F13A1 F8 FADD FBLN1 FBN1 FGF11 FGF13 FN1 FYN GDF11 GNAI2 GNAS GPC3 GSTP1 HAS2 HBEGF HGF HLA-A HLA-B HLA-C HLA-E HLA-G HMGB1 HRAS HSPA8 IBSP ICAM1 ICAM2 ICAM3 ICAM4 ICOSLG IL10 IL12B IL15 IL16 IL18 IL1A IL1B IL1RN IL2 IL27 IL6 IL7 INHBA JAG1 KLRB1 LAMA2 LAMA4 LAMA5 LAMB1 LAMB2 LAMB3 LAMC1 LAMC2 LGALS1 LGALS3BP LGALS9 LPL LRPAP1 LTB LUM LYZ MATN1 MDK MFGE8 MMP1 MMP7 MMP9 MRC1 NCAM1 NGF NID1 NUCB2 OMG OSM PDCD1LG2 PDGFA PECAM1 PIP PKM PLAT PLAU PODXL PODXL2 PROC PRSS23 PSEN1 PTDSS1 PTGS2 PVR RGMA RGMB RPS27A RTN4 SELPLG SEMA7A SLPI SPON2 SPP1 SPTAN1 TFPI TGFB1 TGFB2 TGM2 THBS1 THBS2 TIMP1 TIMP2 TNC TNF TNFSF10 TNFSF12 TNFSF13B TNFSF14 TNFSF15 TNFSF18 TNFSF4 TNFSF9 UBA52 UBB UBC VCAM1 VCAN VEGFA VIM VTN WNT2 WNT5A ZG16B
Column: Table_2.XLSX-Myeloid-Treg-Unnamed_24
Caption: full ranking lists of TNBC analysis using LR hunting and SingleCellSignalR were listed in **Supplementary Tables 2**  Click here for additional data file

Genes (123): ACVR1 ADCY7 ADGRE5 ALCAM APLP2 BAMBI BEX3 BMPR2 C3AR1 CACHD1 CANX CAV1 CCR1 CCR2 CCR6 CCR7 CCR8 CD109 CD151 CD2 CD247 CD27 CD28 CD38 CD3D CD3G CD4 CD44 CD46 CD47 CD48 CD53 CD63 CD69 CD74 CD79A CD81 CD82 CD9 CD96 CLEC2D CTLA4 CXCR3 CXCR4 CXCR5 CXCR6 EPHA4 ERAP1 ERG28 EZR F2R FAS FGFR1 FZD3 FZD7 HAVCR2 HLA-F ICOS IGF2R IL10RA IL10RB IL12RB1 IL12RB2 IL15RA IL18R1 IL18RAP IL1R2 IL27RA IL2RA IL2RB IL2RG IL6R IL6ST IL7R ITGA1 ITGA4 ITGAE ITGAL ITGAV ITGAX ITGB1 ITGB2 ITGB7 JMJD6 KCNN4 LDLR LRP8 MAGED1 MSN NOTCH1 NOTCH3 PDCD1 PDCD2 PDGFRA PTPRA PTPRC RPSA RYK S1PR4 SDC1 SDC4 SELL SIRPG SLC16A4 SORL1 SPN TGFBR2 TIGIT TMEM222 TMPRSS6 TNFRSF10A TNFRSF11B TNFRSF13B TNFRSF14 TNFRSF18 TNFRSF19 TNFRSF1A TNFRSF1B TNFRSF25 TNFRSF4 TNFRSF9 TRADD TRAF2
Column: Table_2.XLSX-Myeloid-Treg-Unnamed_25
Caption: full ranking lists of TNBC analysis using LR hunting and SingleCellSignalR were listed in **Supplementary Tables 2**  Click here for additional data file

Genes (123): ACTR2 ADA ADAM10 ADAM12 ADAM15 ADAM17 AGRN ALOX5AP ANXA1 ARF1 ARPC5 B2M BGN BST2 BTLA C1QA CALM1 CALM2 CALM3 CALR CCL20 CCL3 CCL4 CCL5 CD177 CD200 CD40LG CD47 CD48 CD52 CD55 CD58 CD59 CD99 CLCF1 CLEC2B COL18A1 COL1A1 COL3A1 COL6A2 CXCL10 DUSP18 EBI3 EFNA4 EREG FABP5 FYN GDNF GNAI2 GNAS GPC3 GPI GSTP1 HLA-A HLA-B HLA-C HLA-E HLA-F HMGB1 HRAS HSP90AA1 HSP90B1 HSPA1A HSPA8 ICAM2 ICAM3 IGF1 IL16 IL23A IL7 IRAK4 ITGB3BP KLRB1 LGALS1 LGALS3BP LGALS9 LRPAP1 LTA LTB LTBP3 LUM LYPD3 MDK MFNG MICA MTMR4 NAMPT NUCB2 OSM P4HB PDAP1 PECAM1 PKM PSAP PSEN1 PTDSS1 RPS19 RPS27A RTN4 SELPLG SEMA4A SEMA4C SEMA4D SPON2 SPTAN1 TGFB1 TGS1 THBS1 TIMP1 TIMP2 TLN1 TNF TNFSF10 TNFSF12 TNFSF14 TP53 UBA52 UBB UBC VASP VCL VEGFA VIM
Column: Table_2.XLSX-Treg-Myeloid-Treg_ligand_Myeloid_receptor
Caption: full ranking lists of TNBC analysis using LR hunting and SingleCellSignalR were listed in **Supplementary Tables 2**  Click here for additional data file

Genes (168): ABCA1 ACKR1 ACKR2 ACKR4 ACVR1 ADCY7 ADCY9 ADGRE2 ADGRE5 ADORA1 ADRA2A ADRA2B ADRB2 AGR2 ALOX5 AMFR APLP2 ASGR1 AXL C5AR1 CALCR CANX CAV1 CCR1 CCR5 CCR6 CD109 CD151 CD1A CD1B CD2 CD200R1 CD247 CD36 CD38 CD3G CD4 CD40 CD44 CD47 CD63 CD69 CD72 CD81 CD93 CLEC2D CNTNAP1 CR1 CXCR2 CXCR3 CXCR4 DPP4 ENG EPHA4 EPHB2 ERAP1 ERBB2 ERBB3 FAS FPR1 FPR2 FPR3 GFRA1 GFRA2 GPR162 GRIN2C GRIN2D HAVCR2 HFE HLA-F HMMR IGF1R IGF2R IL12RB1 IL27RA IL2RG IL6ST IL7R INSR ITGA4 ITGA5 ITGA6 ITGA7 ITGA9 ITGAL ITGAM ITGAV ITGB1 ITGB2 ITGB5 JMJD6 KCNJ15 KCNN4 KCNQ1 KLRC1 KLRF1 KLRK1 LDLR LILRA4 LILRB1 LILRB2 LPAR3 LRP1 LTBR LY96 MYLK NCSTN NGFR NOTCH1 NOTCH2 NOTCH4 NRP1 NRP2 OPRM1 P2RY12 PDE1B PDGFRB PECAM1 PILRA PLD2 PLXNB2 PTGIR PTPRA PTPRC RIPK1 RPSA RXRA S1PR1 S1PR3 S1PR4 SCARB1 SCARF1 SDC2 SDC3 SDC4 SELL SIGLEC10 SIRPA SIRPG SMAD3 SORL1 SORT1 SPN TFRC TGFBR1 TGFBR2 TGFBR3 THBD TLR1 TLR2 TLR4 TLR6 TLR7 TNFRSF10B TNFRSF10C TNFRSF10D TNFRSF11B TNFRSF12A TNFRSF14 TNFRSF19 TNFRSF1A TNFRSF1B TNFRSF21 TRADD TRAF2 TRAF3 UNC5B VIPR1
Column: Table_2.XLSX-Treg-Myeloid-Unnamed_1
Caption: full ranking lists of TNBC analysis using LR hunting and SingleCellSignalR were listed in **Supplementary Tables 2**  Click here for additional data file

Genes (350): A2M ACTR2 ADA ADAM10 ADAM12 ADAM15 ADAM17 ADAM28 ADAM9 ADM ADM2 AFDN AGRN ALOX5AP AMH ANGPT2 ANGPTL4 ANXA1 APOD APOE APP AREG ARF1 ARPC5 AZGP1 B2M BCAN BGN BSG BST2 BTLA C1QA C1QB C3 CALCB CALM1 CALM2 CALM3 CALR CCL19 CCL2 CCL20 CCL22 CCL23 CCL28 CCL3 CCL4 CCL5 CCL8 CCN1 CCN2 CD14 CD177 CD1D CD200 CD24 CD274 CD34 CD36 CD40LG CD47 CD48 CD52 CD55 CD58 CD59 CD6 CD70 CD80 CD86 CD99 CDH1 CEACAM1 CEL CFH CGA CGN CKLF CLCF1 COL14A1 COL18A1 COL1A1 COL1A2 COL3A1 COL4A2 COL4A3 COL4A5 COL5A1 COL5A2 COL6A1 COL6A2 COL6A3 COL8A1 COL9A1 COL9A2 COL9A3 COMP CP CSF1 CTF1 CX3CL1 CXCL1 CXCL10 CXCL12 CXCL13 CXCL16 CXCL2 CXCL3 CXCL8 CXCL9 DCN DEFB1 DKK1 DLK1 DLK2 DLL3 DSC2 DUSP18 EBI3 EDA EDN1 EFEMP1 EFEMP2 EFNA1 EFNA4 EFNB1 F12 F8 FABP5 FADD FARP2 FASLG FBLN1 FBN1 FGF11 FGF7 FIRRM FLT3LG FN1 FYN GAS6 GDF11 GNAI2 GNAS GPC3 GPI GSTP1 GZMB HBEGF HEBP1 HGF HLA-A HLA-B HLA-C HLA-E HLA-F HLA-G HMGB1 HRAS HSP90AA1 HSP90B1 HSPA1A HSPA8 HSPG2 ICAM1 ICAM2 ICAM3 ICAM4 IFNG IGF1 IGF2 IGFBP4 IGFL2 IL10 IL15 IL16 IL18 IL1A IL1B IL1RN IL2 IL21 IL23A IL24 IL26 IL34 IL6 IL7 INHBA INHBB INSL3 IRAK4 ITGB2 ITGB3BP JAG2 JAM3 KLRB1 L1CAM LAMA2 LAMA3 LAMA4 LAMB1 LAMB3 LAMC2 LGALS1 LGALS3BP LGALS8 LGALS9 LIF LILRB4 LIN7C LIPC LIPH LRPAP1 LTA LTB LTBP1 LTBP3 LTF LUM LY6G5C LY86 LYPD3 LYZ MADCAM1 MDK MELTF MFAP2 MFGE8 MFNG MICA MICB MMP1 MMP2 MMP7 MMP9 MRC1 MST1 MTMR4 NAMPT NDP NID1 NPB NPNT NUCB2 NXPH3 OSM P4HB PDAP1 PDCD1LG2 PDGFA PDGFB PDGFC PECAM1 PIGF PIP PKM PLAT PLAU PLTP PODXL PODXL2 POMC PON2 PRSS23 PSAP PSEN1 PTDSS1 PTMA PTN PVR QDPR RARRES2 RBP4 RGMA RLN1 RLN2 RPS19 RPS27A RSPO1 RSPO3 RTN4 S100A1 S100A8 S100A9 SAA1 SCGB3A1 SELPLG SEMA3B SEMA3E SEMA3F SEMA3G SEMA4A SEMA4B SEMA4C SEMA4D SEMA4F SEMA7A SERPINA1 SERPINE1 SERPINE2 SERPING1 SFRP1 SLIT1 SLPI SPINT1 SPON2 SPP1 SPTAN1 ST6GAL1 SYK TFPI TG TGFB1 TGFB2 TGM2 TGS1 THBS1 TIMP1 TIMP2 TIMP3 TLN1 TNF TNFSF10 TNFSF12 TNFSF13 TNFSF13B TNFSF14 TNFSF4 TNFSF8 TNFSF9 TP53 TSLP TYROBP UBA52 UBB UBC VASP VCAM1 VCAN VCL VEGFB VIM VWF WNT2 XCL1 XCL2 YARS1 ZG16B ZP3
Column: Table_2.XLSX-Treg-Myeloid-Unnamed_6
Caption: full ranking lists of TNBC analysis using LR hunting and SingleCellSignalR were listed in **Supplementary Tables 2**  Click here for additional data file

Genes (378): ABCA1 ACKR1 ACKR2 ACKR4 ACVR1 ACVR1B ACVR1C ACVR2A ACVR2B ACVRL1 ADAM17 ADCY7 ADCY9 ADGRE2 ADGRE5 ADGRL4 ADORA1 ADRA2A ADRA2B ADRB2 ADRB3 AGR2 AGTR1 ALCAM ALK ALOX5 AMFR APLP2 AQP1 ASGR1 ASGR2 AXL BAMBI BMPR1A BMPR2 C3AR1 C5AR1 C5AR2 CACHD1 CALCRL CANX CATSPER1 CAV1 CCR1 CCR10 CCR2 CCR3 CCR4 CCR5 CCR6 CCR7 CCR8 CCRL2 CD109 CD151 CD180 CD19 CD1A CD1B CD2 CD200R1 CD209 CD22 CD226 CD244 CD247 CD27 CD28 CD36 CD38 CD3D CD3G CD4 CD40 CD44 CD46 CD47 CD48 CD53 CD63 CD69 CD72 CD74 CD79A CD80 CD81 CD82 CD9 CD93 CD96 CDH2 CDH6 CELSR1 CHRM3 CLEC2D CMKLR1 CNTFR CNTN1 COL17A1 CR1 CRHR1 CSF1R CTLA4 CX3CR1 CXCR1 CXCR2 CXCR3 CXCR4 CXCR5 CXCR6 DCBLD2 DDR1 DPP4 DSG2 DYSF EDA2R EDAR EDNRA EDNRB EFNA3 EGFR ENG EPHA1 EPHA2 EPHA4 EPHB1 EPHB2 EPHB3 EPHB6 ERAP1 ERBB2 ERBB3 ERBB4 ESAM EZR F11R F2R FAS FCGR2A FGFR1 FGFR2 FLT1 FLT3 FLT4 FPR1 FPR2 FPR3 FZD1 FZD2 FZD3 FZD4 GJB2 GPC1 GPC2 GPC4 GPR162 GPR75 GPR84 GRIN2D HAVCR2 HFE HLA-F HMMR HTR2A HTR6 IFITM1 IFNGR1 IFNGR2 IGF1R IGF2R IGFLR1 IL10RA IL10RB IL12RB1 IL15RA IL17RC IL18BP IL18R1 IL18RAP IL1R1 IL1R2 IL1RAP IL20RA IL21R IL23R IL27RA IL2RA IL2RB IL2RG IL36R IL6R IL6ST IL7R INSR ITGA1 ITGA2 ITGA2B ITGA3 ITGA4 ITGA5 ITGA6 ITGA9 ITGAD ITGAE ITGAL ITGAM ITGAV ITGAX ITGB1 ITGB2 ITGB3 ITGB4 ITGB5 ITGB6 ITGB7 ITGB8 JMJD6 KCNA3 KCNJ10 KCNJ15 KCNN4 KCNQ1 KCNQ3 KCNQ5 KDR KIR3DL2 KLRC1 KLRD1 KLRG1 KLRK1 LAIR1 LDLR LEPR LGR4 LGR6 LIFR LILRA4 LILRB1 LILRB2 LPAR1 LPAR2 LPAR3 LRP1 LRP11 LRP2 LRP5 LRP6 LRP8 LTBR LY96 MARCO MC1R MERTK MET MRC2 MSN MST1R MYLK NCSTN NECTIN2 NGFR NOTCH1 NOTCH2 NOTCH3 NOTCH4 NPTN NRP1 NRP2 NRXN2 NT5E OCLN P2RY12 PDCD1 PDCD2 PDE1B PDGFRA PDGFRB PECAM1 PGAP6 PGRMC1 PILRA PLAUR PLD2 PLPP6 PLSCR4 PLXNA1 PLXNA2 PLXNA3 PLXNA4 PLXNB1 PLXNB2 PLXNC1 PLXND1 PRLR PTGDR PTGIR PTPRA PTPRC PTPRF PTPRM PTPRS RAMP1 RAMP2 RAMP3 RIPK1 RPSA RTN4R RXFP1 RXRA S1PR1 S1PR3 S1PR4 SCARB1 SCARF1 SDC1 SDC2 SDC3 SDC4 SELE SELL SELP SIGLEC10 SIRPA SIRPG SLC16A4 SLC40A1 SLC45A3 SLC5A11 SMAD3 SORL1 SORT1 SPN ST14 STRA6 TFRC TGFBR1 TGFBR2 TGFBR3 THBD THY1 TIE1 TIGIT TLR1 TLR2 TLR4 TLR5 TLR6 TLR7 TMEM222 TNFRSF10A TNFRSF10B TNFRSF10C TNFRSF10D TNFRSF11B TNFRSF12A TNFRSF13B TNFRSF13C TNFRSF14 TNFRSF1A TNFRSF1B TNFRSF21 TNFRSF25 TNFRSF4 TNFRSF8 TNFRSF9 TRADD TRAF2 TRAF3 TREM1 TSHR TSPAN1 TYRO3 UNC5B VANGL1 VIPR1 VTCN1 XCR1 ZNRF3
Column: Table_2.XLSX-Treg-Myeloid-Unnamed_7
Caption: full ranking lists of TNBC analysis using LR hunting and SingleCellSignalR were listed in **Supplementary Tables 2**  Click here for additional data file

Genes (196): ACTR2 ADAM10 ADAM12 ADAM15 ADAM17 ADAM28 ADM2 ALOX5AP ANXA1 APOE AREG ARF1 ARPC5 AZGP1 B2M BGN BMP4 BST2 BTLA C1QA C1QB CALM1 CALM2 CALM3 CALR CCL20 CCL22 CCL28 CCL3 CCL4 CCL5 CCN1 CCN2 CD200 CD274 CD47 CD48 CD52 CD55 CD58 CD59 CD6 CD70 CD99 CDH1 CEACAM1 CGN CLCF1 COL18A1 COL1A1 COL1A2 COL3A1 COL5A1 COL5A2 COL6A3 COL7A1 COL9A2 CSF1 CXCL10 CXCL13 CXCL2 CXCL9 DCN DLK1 DSC2 DUSP18 EBI3 EDN1 EFNA1 EFNA4 F12 FABP5 FADD FARP2 FASLG FBLN2 FLT3LG FN1 FYN GNAI2 GNAS GPI GSTP1 GZMB HBEGF HEBP1 HLA-A HLA-B HLA-C HLA-E HLA-F HLA-G HMGB1 HSP90AA1 HSP90B1 HSPA1A HSPA8 ICAM1 ICAM2 ICAM3 IFNG IL10 IL15 IL16 IL18 IL1A IL1B IL21 IL23A IL7 IRAK4 ITGB2 ITGB3BP KLRB1 LGALS1 LGALS3BP LGALS9 LILRB4 LIN7C LPL LRPAP1 LTA LTB LTBP3 LTF LUM LY6G5C LYPD3 LYZ MDK MFGE8 MFNG MMP9 MTMR4 NAMPT NPB NRTN NUCB2 OSM P4HB PDCD1LG2 PI3 PIGF PIP PKM PLAT PODXL2 POMC PSAP PSEN1 PTDSS1 PTN QDPR RPS19 RPS27A RTN4 S100A8 S100A9 SELPLG SEMA3E SEMA4A SEMA4C SEMA4D SEMA7A SERPINA1 SERPINE2 SERPING1 SLPI SPINT1 SPON2 SPTAN1 ST6GAL1 SYK TCTN1 TGFB1 TGS1 THBS1 TIMP1 TLN1 TNF TNFSF10 TNFSF12 TNFSF13B TNFSF14 TNFSF4 TNFSF8 TP53 TYROBP UBA52 UBB UBC VCAM1 VCL VEGFA VIM ZG16B
Column: Table_2.XLSX-Treg-Myeloid-Unnamed_12
Caption: full ranking lists of TNBC analysis using LR hunting and SingleCellSignalR were listed in **Supplementary Tables 2**  Click here for additional data file

Genes (251): ABCA1 ACKR2 ACVR1 ACVRL1 ADCY7 ADCY9 ADGRE2 ADGRE5 ADORA1 ADRA2A ADRA2B ADRB2 AGR2 ALCAM ALK ALOX5 AMFR APLP2 ASGR1 AXL BMPR1A BMPR2 C5AR1 CANX CAV1 CCR1 CCR10 CCR5 CD109 CD151 CD1A CD1B CD2 CD200R1 CD209 CD22 CD244 CD247 CD27 CD36 CD3D CD3G CD4 CD40 CD44 CD47 CD48 CD63 CD69 CD72 CD79A CD80 CD82 CD9 CD93 CELSR1 CLEC2D CR1 CSF1R CXCR2 CXCR3 CXCR4 DDR1 DDR2 DSG2 DYSF EDNRA EDNRB EFNA3 EGFR ENG EPHA2 EPHB1 EPHB2 EPHB6 ERAP1 ERBB2 ESAM EZR F11R F2R FAS FCGR2A FLT1 FLT3 FPR1 FPR2 FPR3 GJB2 GP1BA GPC2 GPC4 GPR84 GRIN2D HAVCR2 HFE HLA-F HMMR IFNGR1 IFNGR2 IGF1R IGF2R IL10RA IL10RB IL12RB1 IL15RA IL17RC IL18BP IL1R2 IL1RAP IL21R IL23R IL27RA IL2RA IL2RG IL6ST IL7R INSR ITGA1 ITGA2B ITGA4 ITGA5 ITGA6 ITGA9 ITGAD ITGAE ITGAL ITGAM ITGAV ITGAX ITGB1 ITGB2 ITGB3 ITGB4 ITGB5 ITGB6 ITGB7 ITGB8 JMJD6 KCNA3 KCNJ10 KCNJ15 KCNN4 KCNQ1 KCNQ3 KLRC1 KLRD1 KLRG1 LAIR1 LDLR LILRA4 LILRB1 LILRB2 LRP1 LRP11 LRP5 LRP8 LTBR LY96 MC1R MET MSN MTTP MYLK NCSTN NOTCH1 NOTCH2 NOTCH3 NOTCH4 NPTN NRP1 NRP2 P2RY12 PDCD2 PDE1B PGAP6 PGRMC1 PILRA PLAUR PLD2 PLPP6 PLXNA1 PLXNA3 PLXNB2 PLXNC1 PLXND1 PRLR PTGIR PTH2R PTPRA PTPRC PTPRF PTPRM PTPRS RAMP3 RET RIPK1 RPSA RTN4R RXRA S1PR1 S1PR3 S1PR4 SCARB1 SCARF1 SDC1 SDC2 SDC3 SDC4 SELL SIGLEC10 SIRPA SIRPG SLC16A4 SMAD3 SORL1 SORT1 SPN ST14 TFRC TGFBR1 TGFBR2 TGFBR3 THBD THY1 TLR1 TLR2 TLR4 TLR5 TLR6 TLR7 TMEM67 TNFRSF10A TNFRSF10B TNFRSF10C TNFRSF10D TNFRSF12A TNFRSF13B TNFRSF14 TNFRSF17 TNFRSF1A TNFRSF1B TNFRSF21 TNFRSF4 TNFRSF8 TRADD TRAF2 TREM1 UNC5B VANGL1 XCR1
Column: Table_2.XLSX-Treg-Myeloid-Unnamed_13
Caption: full ranking lists of TNBC analysis using LR hunting and SingleCellSignalR were listed in **Supplementary Tables 2**  Click here for additional data file

Genes (232): A2M ACTR2 ADA ADAM10 ADAM15 ADAM17 ADAM28 ADM ALOX5AP AMH ANXA1 APOC1 APOE APP AREG ARF1 ARPC5 B2M BST2 BTLA C1QA C1QB C5 CALCB CALM1 CALM2 CALM3 CALR CCL18 CCL20 CCL22 CCL23 CCL25 CCL28 CCL3 CCL4 CCL5 CCL8 CD14 CD200 CD274 CD40LG CD47 CD48 CD52 CD55 CD58 CD59 CD6 CD70 CD80 CD86 CD99 CEACAM1 CLCF1 CLEC2B COL18A1 COL1A1 COL1A2 COL3A1 COL4A5 COL4A6 COL5A2 COL6A1 COL9A2 CSF1 CSF2 CTHRC1 CXCL10 CXCL13 CXCL16 CXCL2 CXCL8 CXCL9 DHH DUSP18 EBI3 EFNA3 EFNA4 EFNB1 EREG F13A1 F8 FABP5 FADD FARP2 FASLG FIRRM FLT3LG FN1 FYN GDF11 GDF7 GNAI2 GNAS GPI GSTP1 GZMB HBEGF HEBP1 HLA-A HLA-B HLA-C HLA-E HLA-F HMGB1 HRAS HSP90AA1 HSP90B1 HSPA1A HSPA8 ICAM1 ICAM2 ICAM3 ICOSLG IFNG IFNL1 IGFBP4 IGFL2 IL10 IL15 IL16 IL18 IL1A IL1B IL1RN IL21 IL23A IL7 INHBA IRAK4 ITGB2 ITGB3BP JAG2 KLRB1 LAMB1 LGALS1 LGALS3BP LGALS8 LGALS9 LIN7C LRPAP1 LTA LTB LTBP3 LY6G5C LYPD3 LYZ MADCAM1 MDK MELTF MFGE8 MFNG MICA MICB MMP9 MTMR4 NAMPT NCAM1 NODAL NTNG2 NUCB2 OLFM2 OSM P4HB PDAP1 PDCD1LG2 PDGFA PDGFB PGF PIGF PKM PLAT PLAU PLTP POMC PSAP PSEN1 PTDSS1 PTGS2 PTHLH PTMA PTN QDPR RIMS2 RLN1 RLN2 RPS19 RPS27A RTN4 S100A8 S100A9 SELPLG SEMA4A SEMA4B SEMA4D SEMA4F SEMA7A SERPINA1 SERPINE1 SERPINE2 SPINT1 SPON2 SPTAN1 ST6GAL1 TGFB1 TGS1 THBS1 TIMP1 TIMP2 TIMP3 TLN1 TNF TNFSF10 TNFSF12 TNFSF14 TNFSF8 TNFSF9 TP53 TSLP TYROBP UBA52 UBB UBC VASP VCL VEGFB VIM XCL1 XCL2 YARS1 ZG16B
Column: Table_2.XLSX-Treg-Myeloid-Unnamed_18
Caption: full ranking lists of TNBC analysis using LR hunting and SingleCellSignalR were listed in **Supplementary Tables 2**  Click here for additional data file

Genes (347): ABCA1 ACKR1 ACKR2 ACKR4 ACVR1 ACVR1B ACVR2A ACVR2B ACVRL1 ADAM17 ADCY1 ADCY7 ADCY9 ADGRE2 ADGRE5 ADRA2B ADRB2 ADRB3 AGR2 AGTR1 ALCAM ALK ALOX5 AMFR APLP2 AQP6 ASGR1 ASGR2 AVPR2 AXL BAMBI BMPR1A BMPR2 C5AR1 C5AR2 CACHD1 CALCR CALCRL CANX CAV1 CCR1 CCR10 CCR2 CCR3 CCR4 CCR5 CCR6 CCR8 CD109 CD151 CD1A CD1B CD2 CD200R1 CD209 CD22 CD244 CD247 CD27 CD28 CD36 CD3D CD3G CD4 CD40 CD44 CD47 CD48 CD63 CD69 CD72 CD74 CD79A CD80 CD82 CD9 CD93 CDH10 CELSR1 CHRM3 CLEC2D CNTNAP1 COL13A1 CR1 CRHR1 CRLF1 CSF1R CSF2RA CSF2RB CSF3R CSPG4 CTLA4 CXCR1 CXCR2 CXCR3 CXCR4 CXCR6 DCBLD2 DDR1 DDR2 DPP4 DYSF EDNRA EDNRB EFNA3 EGFR ENG EPHA1 EPHA2 EPHA5 EPHA6 EPHB1 EPHB2 EPHB3 EPHB4 EPHB6 ERAP1 ERBB2 ERBB3 ERG28 ESAM F2R FAS FGFR1 FGFR2 FLT1 FLT3 FPR1 FPR2 FPR3 FZD3 FZD5 FZD6 FZD8 GJB2 GP6 GPC1 GPR162 GPR75 GPR84 GRIN2C GRIN2D HAVCR2 HFE HLA-F HMMR ICOS IFNGR1 IFNGR2 IGF1R IGF2R IGFLR1 IL10RA IL10RB IL12RB1 IL12RB2 IL15RA IL17RC IL18BP IL18R1 IL18RAP IL1R1 IL1R2 IL1RAP IL21R IL27RA IL2RA IL2RB IL2RG IL36R IL3RA IL6ST IL7R INSR ITGA1 ITGA11 ITGA2 ITGA2B ITGA3 ITGA4 ITGA5 ITGA6 ITGA7 ITGA9 ITGAD ITGAL ITGAM ITGAV ITGAX ITGB1 ITGB2 ITGB3 ITGB4 ITGB5 ITGB6 ITGB7 ITGB8 JMJD6 KCNA3 KCND1 KCNJ10 KCNJ15 KCNN4 KCNQ1 KCNQ3 KCNQ5 KIR3DL2 KLRC1 KLRC2 KLRD1 KLRF1 KLRK1 LDLR LIFR LILRA4 LILRB1 LILRB2 LRP1 LRP5 LRP6 LRP8 LRRC4 LRRC4C LTBR MAG MC1R MET MIP MRC2 MTTP MYLK NCSTN NGFR NOTCH1 NOTCH2 NOTCH3 NOTCH4 NRP1 NRP2 NT5E OPRD1 OSMR P2RY12 PDCD1 PDCD2 PDE1A PDE1B PDE1C PDGFRA PDGFRB PGAP6 PGRMC1 PILRA PLAUR PLD2 PLPP6 PLSCR4 PLXNA1 PLXNA2 PLXNA3 PLXNB1 PLXNB2 PLXNB3 PLXNC1 PLXND1 PRLR PTCH1 PTCH2 PTGDR PTGIR PTH2R PTPRA PTPRC PTPRS PTPRU RAMP1 RAMP2 RAMP3 RIPK1 ROBO1 ROBO2 ROBO3 ROBO4 RPSA RTN4R RTN4RL1 RXFP1 RXRA S1PR1 S1PR3 S1PR4 SCARB1 SCARF1 SCTR SDC1 SDC2 SDC3 SDC4 SELL SELP SIGLEC10 SIRPG SLC16A4 SLC45A3 SMAD3 SORL1 SORT1 SPN ST14 TBXA2R TFRC TGFBR1 TGFBR2 TGFBR3 THBD THY1 TLR1 TLR2 TLR4 TLR5 TLR6 TLR7 TLR9 TNFRSF10A TNFRSF10B TNFRSF10C TNFRSF10D TNFRSF12A TNFRSF14 TNFRSF19 TNFRSF1A TNFRSF1B TNFRSF21 TNFRSF25 TNFRSF8 TNFRSF9 TRADD TRAF2 TRAF3 TREM1 TRPC5 TYRO3 UNC5B VANGL1 VIPR1 VLDLR XCR1
Column: Table_2.XLSX-Treg-Myeloid-Unnamed_19
Caption: full ranking lists of TNBC analysis using LR hunting and SingleCellSignalR were listed in **Supplementary Tables 2**  Click here for additional data file

Genes (141): ACTR2 ADA ADAM12 ADAM15 ADAM9 ALOX5AP ANXA1 APOA1 APOC1 APOE AREG ARF1 ARPC5 AZGP1 B2M BST2 BTLA C3 C6orf15 CALM1 CALM2 CALM3 CALR CCL20 CCL4 CCL5 CCN1 CCN2 CD177 CD274 CD48 CD52 CD58 CD59 CD6 CD70 CD99 CDH1 CEACAM1 CKLF COL1A2 COL4A1 COL6A1 COL9A2 CSF1 CXCL10 CXCL13 EBI3 EFEMP1 EFNB1 FABP5 FADD FN1 FYN GDF11 GNAI2 GNAS GPI GSTP1 GZMB HBEGF HLA-A HLA-B HLA-C HLA-E HLA-F HMGB1 HSP90AA1 HSP90B1 HSPA1A HSPA8 ICAM1 ICAM2 ICAM3 IFNG IL10 IL16 IL23A IRAK4 ITGB2 ITGB3BP KLRB1 LGALS1 LGALS3BP LGALS8 LGALS9 LIN7C LRPAP1 LTA LTB LTBP3 LUM MDK MFGE8 MMP1 MMP7 MTMR4 NAMPT NUCB2 P4HB PAPLN PDAP1 PGF PI3 PIGF PKM PLAU PSAP PSEN1 PTDSS1 QDPR RPS19 RPS27A RTN4 SAA1 SELPLG SEMA4D SEMA7A SERPINE2 SLPI SPINT1 SPP1 SPTAN1 ST6GAL1 TGFB1 TGS1 TIMP1 TIMP3 TLN1 TNF TNFSF10 TNFSF12 TNFSF13B TNFSF14 TP53 UBA52 UBB UBC VASP VIM WNT2
Column: Table_2.XLSX-Treg-Myeloid-Unnamed_24
Caption: full ranking lists of TNBC analysis using LR hunting and SingleCellSignalR were listed in **Supplementary Tables 2**  Click here for additional data file

Genes (234): ABCA1 ACKR1 ACKR4 ACVR1 ACVR1B ACVR2A ADAM17 ADCY7 ADCY9 ADORA1 ADRA2A ADRA2B ADRB2 ALCAM ALOX5 AMFR APLP2 ASGR1 BMPR1A BMPR1B BMPR2 C3AR1 C5AR1 C5AR2 CANX CAV1 CCR1 CCR10 CCR4 CCR5 CCR6 CD109 CD151 CD19 CD1A CD1B CD2 CD209 CD22 CD244 CD27 CD36 CD3D CD3G CD4 CD40 CD44 CD46 CD47 CD63 CD69 CD72 CD79A CD80 CD81 CD82 CD9 CD93 CELSR1 CHRM3 CLEC2D CNR1 CR1 CSF1R CXCR2 CXCR3 CXCR4 CXCR5 DDR1 DPP4 DYSF EDNRA EDNRB EGFR ENG EPHB2 EPHB4 EPHB6 ERAP1 ERBB2 ERBB3 ESAM F2R FAS FLT1 FPR1 FPR2 FPR3 FZD1 FZD5 GJB2 GLP2R GP6 GPC2 GPR162 GPR37 GRIN2D HAVCR2 HFE HLA-F HMMR IFITM1 IFNGR1 IFNGR2 IGF1R IGF2R IL10RA IL10RB IL12RB1 IL17RC IL27RA IL2RA IL2RG IL6ST INSR ITGA1 ITGA2 ITGA3 ITGA4 ITGA5 ITGA6 ITGAD ITGAE ITGAL ITGAM ITGAV ITGAX ITGB1 ITGB2 ITGB3 ITGB5 ITGB6 ITGB7 ITGB8 JMJD6 KCNJ10 KCNJ15 KCNN4 KCNQ1 KCNQ3 KLRC1 KLRD1 KLRG1 LDLR LILRA4 LILRB1 LILRB2 LPAR3 LRP1 LRP5 LRP6 LRP8 LTBR MET MIP MRC2 MYLK NCSTN NOTCH1 NOTCH2 NOTCH3 NOTCH4 NRP1 NRP2 NT5E OPRD1 PDCD1 PDE1B PDGFRB PECAM1 PGRMC1 PILRA PLAUR PLD2 PLPP6 PLXNB2 PLXNC1 PRLR PTGIR PTPRA PTPRC PTPRF PTPRU PTPRZ1 RIPK1 RTN4R RTN4RL1 RXRA S1PR1 S1PR3 S1PR4 SCARB1 SCARF1 SDC1 SDC2 SDC3 SDC4 SELL SIGLEC10 SIRPA SLC16A4 SMAD3 SORL1 SORT1 SPN ST14 TFRC TGFBR1 TGFBR2 THBD THY1 TLR1 TLR2 TLR4 TLR6 TLR7 TNFRSF10A TNFRSF10B TNFRSF10C TNFRSF10D TNFRSF11B TNFRSF12A TNFRSF13C TNFRSF14 TNFRSF1A TNFRSF1B TNFRSF21 TNFRSF25 TNFRSF8 TRADD TRAF2 UNC5B VANGL1 VLDLR
Column: Table_2.XLSX-Treg-Myeloid-Unnamed_25
Caption: full ranking lists of TNBC analysis using LR hunting and SingleCellSignalR were listed in **Supplementary Tables 2**  Click here for additional data file

Genes (287): A2M ACE ACTR2 ADA ADAM10 ADAM12 ADAM15 ADAM17 ADAM28 ADAM9 ADM AFDN AGRN AGRP ANGPT1 ANGPTL2 ANOS1 ANXA1 APOC1 APOC2 APOD APOE APP AREG ARF1 ARPC5 AZGP1 B2M BGN BSG BST1 BTLA C1QA C1QB C3 C5 CALCA CALM1 CALM2 CALM3 CALR CCL19 CCL2 CCL20 CCL23 CCL28 CCL3 CCL4 CCL5 CCL8 CCN1 CD14 CD34 CD36 CD48 CD52 CD55 CD58 CD59 CD70 CD80 CD86 CD99 CDH1 CFH CKLF COL14A1 COL16A1 COL18A1 COL1A1 COL1A2 COL3A1 COL4A2 COL5A1 COL6A1 COL6A2 COL6A3 COL9A2 CTF1 CXCL1 CXCL10 CXCL11 CXCL12 CXCL16 CXCL2 CXCL3 CXCL8 DCN DLK1 DUSP18 EBI3 EDA EDIL3 EDN1 EFEMP1 EFEMP2 EFNA4 EFNB1 EREG F10 F13A1 FABP5 FADD FARP2 FBLN1 FBN1 FGF20 FGF7 FGF9 FIRRM FN1 FYN GAS6 GDF11 GNAI2 GNAS GPC3 GPI GSTP1 HBEGF HEBP1 HGF HLA-A HLA-B HLA-C HLA-E HLA-G HMGB1 HSP90AA1 HSP90B1 HSPA1A HSPA8 HSPG2 ICAM1 ICAM2 ICAM3 ICAM4 ICOSLG IFNL1 IGF1 IGF2 IGFBP4 IL10 IL15 IL16 IL18 IL19 IL1A IL1B IL1RN IL24 IL27 IL36G IL6 IL7 INHBA INSL3 IRAK4 ITGB2 ITGB3BP JAG1 LAMA4 LAMB2 LAMB3 LAMC1 LAMC3 LGALS1 LGALS3BP LGALS8 LGALS9 LIF LILRB4 LIN7C LPL LRP1B LRPAP1 LTB LTBP1 LTBP3 LUM LY6G5C LYPD3 MADCAM1 MAPK1 MDK MFGE8 MFNG MMP2 MMP9 MTMR4 MYOC NAMPT NID1 NLGN1 NRG1 NRG4 NUCB2 OSM P4HB PDAP1 PDCD1LG2 PDGFB PDGFC PECAM1 PGF PIGF PKM PLAT PLAU PLTP POMC PON2 PROC PROS1 PSAP PSEN1 PTDSS1 PTGS2 PTHLH PTN PVR RARRES2 RGMA RPS19 RPS27A RTN4 S100A8 S100A9 SAA1 SELPLG SEMA3B SEMA3C SEMA4A SEMA4B SEMA4C SEMA4D SEMA7A SERPINA1 SERPINE1 SERPINE2 SERPING1 SFRP1 SFTPD SHANK1 SLIT2 SPON2 SPP1 SPTAN1 SYK TCTN1 TFPI TGFA TGFB1 TGFB2 TGS1 THBS1 THBS2 TIMP1 TIMP2 TIMP3 TLN1 TNC TNF TNFSF10 TNFSF12 TNFSF13B TNFSF14 TNFSF15 TNFSF4 TNFSF8 TNFSF9 TP53 TPH1 UBA52 UBB UBC VASP VCAM1 VCAN VCL VEGFA VEGFB VIM WNT2B WNT5A ZG16B ZP3
Column: Table_2.XLSX-Myeloid-iCAF-Myeloid_ligand_iCAF_receptor
Caption: full ranking lists of TNBC analysis using LR hunting and SingleCellSignalR were listed in **Supplementary Tables 2**  Click here for additional data file

Genes (309): ABCA1 ACKR1 ACKR2 ACKR3 ACKR4 ACVR1 ACVR1B ACVR2A ACVR2B ACVRL1 ADAM17 ADCY1 ADCY7 ADCY9 ADCYAP1R1 ADGRB2 ADGRE2 ADGRE5 ADGRL1 ADGRL2 ADORA1 ADRA2A AGR2 AGTR1 AMFR APLP2 AQP1 AQP6 ASGR1 AXL BAMBI BDKRB2 BMPR1A BMPR2 C5AR1 C5AR2 CACNA1C CALCRL CANX CAV1 CCR10 CCR4 CCR6 CCRL2 CD109 CD151 CD2 CD27 CD36 CD38 CD4 CD40 CD44 CD46 CD47 CD48 CD63 CD69 CD74 CD79A CD81 CD82 CD9 CD96 CDH2 CMKLR1 CNTN1 CNTNAP1 COL13A1 CSPG4 CTLA4 CXCR2 CXCR4 CXCR6 DCBLD2 DDR1 DDR2 DPP4 DYSF EDA2R EDNRA EDNRB EFNA3 EGFR ENG EPHA1 EPHA2 EPHA3 EPHA4 EPHB1 EPHB2 EPHB3 EPHB4 EPHB6 ERAP1 ERBB2 ERBB3 ERBB4 EZR F2R F3 FAS FCGR2A FGFR1 FGFR2 FGFR4 FLT1 FPR3 FZD1 FZD10 FZD2 FZD3 FZD4 FZD6 FZD7 FZD8 GPC1 GPC2 GPC4 GPR162 GPR37 GPR84 GRIN2C GRM3 GRM4 GRM7 HAVCR2 HFE HLA-F HTR2A ICOS IFITM1 IGF1R IGF2R IL10RA IL10RB IL15RA IL17RC IL18BP IL1R1 IL1R2 IL1RAP IL1RAPL1 IL20RA IL22RA1 IL27RA IL2RA IL2RG IL36R IL6R IL6ST IL7R INSR ITGA1 ITGA11 ITGA2 ITGA2B ITGA3 ITGA4 ITGA5 ITGA6 ITGA7 ITGA8 ITGA9 ITGAE ITGAV ITGAX ITGB1 ITGB2 ITGB4 ITGB5 ITGB6 ITGB8 JMJD6 KCND1 KCND2 KCNQ3 KDR KLRC1 KLRD1 LAIR1 LDLR LEPR LIFR LINGO1 LPAR3 LRP1 LRP4 LRP5 LRP6 LTBR LY96 MC1R MCAM MERTK MRC2 MSN MYLK NCSTN NECTIN2 NEO1 NGFR NOTCH1 NOTCH2 NOTCH3 NOTCH4 NRP1 NRP2 NRXN2 NRXN3 NT5E OPRD1 OSMR PDCD2 PDE1A PDE1B PDGFRA PDGFRB PGAP6 PILRA PLAUR PLD2 PLPP6 PLSCR4 PLXNA1 PLXNA2 PLXNA3 PLXNA4 PLXNB1 PLXNB2 PLXNC1 PLXND1 PROCR PTGIR PTH1R PTH2R PTPRA PTPRF PTPRM PTPRS PTPRU PTPRZ1 RAMP1 RAMP2 RAMP3 RET RIPK1 ROBO1 ROBO4 ROR1 ROR2 RPSA RTN4R RXRA RYK S1PR1 S1PR3 SCARB1 SCARF1 SDC1 SDC2 SDC3 SDC4 SELE SELL SIGLEC10 SIRPA SLC16A4 SLC45A3 SLC5A11 SMAD3 SORL1 SORT1 SPN SSTR2 TBXA2R TFRC TGFBR1 TGFBR2 TGFBR3 THBD THY1 TIE1 TLR1 TLR4 TLR5 TLR6 TMEM67 TNFRSF10B TNFRSF10C TNFRSF10D TNFRSF11B TNFRSF12A TNFRSF13B TNFRSF14 TNFRSF19 TNFRSF1A TNFRSF1B TNFRSF21 TNFRSF25 TNFRSF4 TNFRSF8 TNFRSF9 TRADD TRAF2 TYRO3 UNC5B VANGL1 VLDLR
Column: Table_2.XLSX-Myeloid-iCAF-Unnamed_1
Caption: full ranking lists of TNBC analysis using LR hunting and SingleCellSignalR were listed in **Supplementary Tables 2**  Click here for additional data file

Paper: PMC8420858 (part 9 of 13)
